Source: Rummagene, which extracts columns of genes from supplementary tables. Genes are given as human symbols even where the study used another organism, and not in the table's order.

Genes (16): AGO3, ANO6, BMPER, CASP8AP2, CNKSR3, ENGASE, GCSAML, IQCJ, KCNA4, KCNG3, KSR2, NOX3, PTPRE, SAMD12, SEMA5A, SEZ6L
Column: Table6.XLSX-Feuille1-Gene
Caption: Click here for additional data file

Genes (20): ADGRB3, CALHM3, CP, CTSB, EDIL3, GALNTL6, KLF12, MVB12B, MYADM, PLCG2, PPFIA2, RAB30, SASH1, SERPINB7, SLC9A9, SORCS1, TMTC2, TNFSF9, TRABD2B, USH1C
Column: Table5.XLSX-Feuille1-Gene
Caption: Click here for additional data file

Paper: PMC8508783
